Paper: PMC7442743 (part 1 of 3)
Gene lists read by software from the paper's tables and supplementary files (Rummagene). Names were converted to human gene symbols, whatever the organism studied; row order is not kept.

Column: NIHMS1605899-supplement-1.xlsx-ST2a_cSLE_clusters-Supplementary_Table_2a_Top_100_Differentially_Expressed_Genes_DEGs_in_each_cluster_n_20_within_cSLE_dataset
Caption: day of sample collection (ND). Patient demographics, clinical/laboratory data and treatment are summarized in **Supplementary Table 1a**  Supplementary Table 1. Clinical and sequencing information(a). Distribution and statistics (when applicable) of demographics (SLE and HD) and SLEDAI and medications of cSLE and aSLE cohorts.(b). Clinical information of cSLE and aSLE cohorts.(c). Sequencing information of samples included in the study.Supplementary Table 2. Top 100 genes defining clusters and subclusters in cSLE(a). Top 100 genes comparing expression values from cell within a given cluster (cSLE) with those from the rest of the cells (Wilxocon test).(b-h). Top 100 genes comparing expression values from cell within a given cSLE-subcluster (in moncocytes, pDCs, cDC, B cells, PC, T and NK cells) with those from the rest of the cells (Wilxocon test).Supplementary Table 3. Top 100 genes defining clusters and subclusters in caSLE(a). Top 100 genes comparing expression values from cell within a given cluster (caSLE) with those from the rest of the cells (Wilxocon test), within each subset.(b-h). Top 100 genes comparing expression values from cell within caSLE-subcluster (in moncocytes, pDCs, cDC, B cells, PC, T and NK cells) with those from the rest of the cells (Wilxocon test), within each subset.Supplementary Table 4. Number of cells in each cluster/subclusters in cSLE and caSLE across individuals.(a,c). Number of cells per individual within each cluster in cSLE (a) and caSLE (c).(b,d). Number of cells per individual within each subcluster in cSLE (SCs; b) and caSLE (caSC; d)
Genes (99): HLA-DRA ANXA1 MS4A6A CXCL8 TNFSF13B CD36 CSF3R CLEC7A COTL1 LST1 S100A11 LYZ KLF4 NAMPT S100A8 ELOB LAMTOR4 FCN1 FTL SERPINA1 CEBPD AP2S1 CST3 FTH1 FGL2 S100A12 LGALS3 ATP5MJ GPX1 ASAH1 APLP2 GSTP1 MPEG1 CEBPB S100A10 TKT HLA-DRB1 FOSB VIM RGS2 TYMP SRGN C1orf162 TSPO TIMP1 LY96 NPC2 H3-3A SAT1 SPI1 RNASE6 RNF130 VSIR LGALS1 CAPG AIF1 VCAN SOD2 RAC1 CYBA FKBP1A LGALS2 MT-CO1 CFD CTSS MNDA S100A6 OAZ1 FOS PSAP CALM2 ACTB JUND STXBP2 FCER1G SH3BGRL3 S100A4 TYROBP CSTA CYBB PYCARD ANXA2 CD14 FCGRT TALDO1 BLVRB CD68 AP1S2 MCL1 GAPDH NFKBIA IFITM3 SERF2 ATP6V0B DUSP1 NCF1 GRN ANXA5 CTSD

Column: NIHMS1605899-supplement-1.xlsx-ST2a_cSLE_clusters-Unnamed_2
Genes (97): RPS4X CD7 CD27 RPL36 IL7R C12orf57 RPL35A CCR7 TOMM7 PIK3IP1 RPS10 RPL26 TCF7 NPM1 RPL9 RPS7 RPL13A TPT1 GIMAP7 FHIT RPS19 RPS13 RPL39 RPS20 RPS25 RPL38 LTB RPS3 CD3D RPL12 RPL31 RPS9 RPS16 RPL18 MAL RPL10A RPL27 RPL29 RPS15 RPL34 LEF1 NOSIP RPL10 RPS2 RPL24 LEPROTL1 SARAF EIF3E RPS5 RPL22 RPS27A RPL21 RPS23 RPL15 EEF1B2 RPLP2 RPS14 RPL37A RPL19 NACA RPL5 RPS27 TRAT1 RPL23A RPL4 RPL32 RPL41 RPL17 RPSA RPS8 RPL23 NOP53 RPL27A RACK1 RPS15A RPL30 RPL6 RPS6 RPL37 RPLP0 RPL35 RPL13 LDHB RPS29 CD3G RPS3A RPS21 RPS18 RPL7 EEF1A1 CD3E RPL14 RPL11 RPS28 RPL7A RPS12 RPL18A

Column: NIHMS1605899-supplement-1.xlsx-ST2a_cSLE_clusters-Unnamed_4
Genes (99): PBXIP1 TMSB4X TAGLN2 MAL RPS27A RPS7 RPL31 TRAT1 HINT1 RPL41 RPS18 RPL10 CD52 HSPA8 CD3E VIM RORA ITM2A EIF1 LIMS1 UBC RPS25 PTPRCAP RPL36AL RPL13 RPL4 RPS28 RPSA CRIP1 RNASET2 SOD1 CD3D RPL34 EEF1A1 TNFRSF4 KLRB1 CD69 RPS6 RPLP0 NPM1 MYL12A CORO1B PLP2 RPS2 TNFAIP3 RPL14 TLE5 S100A10 RPL23A EVL RPS21 RPS27 IL32 AQP3 ARID5B RPL36 IL2RG RPS15A RGCC CD2 RPL36A HLA-A S100A4 ITGB1 RPL39 FLT3LG GPR183 RPS4X PPP2R5C TSC22D3 ANXA1 SARAF TRADD LAT TTC39C B2M RPS3 RPL27A RPL30 RPS29 CD6 BIRC3 EEF2 RPL13A JUN SPOCK2 FXYD5 GSTK1 LDHB RPL6 DNAJB1 ARHGAP15 CD3G IL7R LTB JUNB ZFP36L2 KLF6 RPL11

Column: NIHMS1605899-supplement-1.xlsx-ST2a_cSLE_clusters-Unnamed_6
Genes (98): FCGR3A MYO1F CTSW TPST2 FYN LSP1 SAMD3 CD8B RUNX3 CCL4 FGFBP2 YWHAQ HCST KLRG1 ANXA6 HLA-B CST7 APMAP PPP1CA CLIC3 PRKCH CD52 PYHIN1 S1PR5 UBB LAG3 ZNF683 CD8A GZMM ARPC5L CCL5 NKG7 MYL12A CD247 CFL1 CLEC2B FCRL6 IFITM1 EFHD2 B2M LITAF C1orf21 ID2 PATL2 S100A4 FLNA GZMH IFNG PRF1 HLA-DPB1 CHST12 ANXA1 PRSS23 SPON2 APOBEC3G CD3D DUSP2 GZMB HLA-A NHERF1 PTPN7 TBX21 CMC1 CD3E ARPC2 ITGB2 CTSC HLA-C LYAR ITGB1 PLAAT4 GZMA UBC CD3G SYNE2 CD99 CD2 LAT C12orf75 ABHD17A PFN1 GNLY MT2A MYL6 MYL12B HOPX KLRD1 SH3BGRL3 IL2RG IL32 DOK2 PAXX PTPRCAP CLIC1 PPP2R5C MYO1G ADGRG1 MATK

Column: NIHMS1605899-supplement-1.xlsx-ST2a_cSLE_clusters-Unnamed_8
Genes (94): NFKBID RPS11 HHEX PTPRCAP CXXC5 P2RX5 CALHM6 BLNK CD79B RALGPS2 SEC62 FAM3C TMEM156 FCRLA HLA-DPB1 CD79A EZR ORAI2 VPREB3 SNX3 YBX3 HLA-DPA1 JUN TSPAN13 TAGAP TSC22D3 CXCR4 EAF2 CDCA7L BIRC3 GUCD1 PDLIM1 SWAP70 TCL1A FCMR HLA-DRA PKIG BCL11A HERPUD1 FCER2 HLA-DQA1 BLK CD69 TPD52 STX7 CYB561A3 ISG20 CD19 PPM1K ARHGAP24 LTB MEF2C LAT2 HLA-DMB ADAM28 HLA-DQB1 NIBAN3 SMIM14 HLA-DOB LAPTM5 SPIB ZCCHC7 IL4R BTG1 TCOF1 CD22 MS4A1 RCSD1 IRF8 HLA-DRB1 FCRL1 CD74 CD40 BTK HLA-DRB5 SNX2 IGLL5 AFF3 CD72 CD37 HVCN1 PLPP5 NCF1 BANK1 CD52 HLA-DMA GAPT LY86 PHACTR1 CXCR5 JCHAIN DUSP1 CD83 BCL7A

Column: NIHMS1605899-supplement-1.xlsx-ST2a_cSLE_clusters-Unnamed_10
Genes (98): RPL15 RPS19 RPS6 RPL5 RPL13A RPS15 RPS8 RPS5 EIF3E CD8B RPS12 RPL14 RPS20 JUNB RPL9 RPS3 RPL31 NOP53 RPL13 RPL27 CD7 RPL32 CD8A RPL28 RPL10A BTF3 RPL24 RPS21 RPL22 FAU RPL12 RPL19 RPS15A RPS14 CD3E RPLP1 RPS29 RPL34 RPL41 SARAF RPS7 PABPC1 RPS10 RPL4 RPS27A RACK1 RPL26 RPS23 RPL10 EEF1D RPL30 RPL23 RPL37A RPL6 UQCRB RPL35 RPL38 NPM1 RPL11 RPL8 RPSA RPS2 RPL36 RPL7 RPS4X LDHB RPL39 EEF1A1 RPS25 RPL35A UBA52 RPS18 RPL7A RPL21 RPLP0 NACA RPL29 EEF1B2 RPL18 CXCR4 RPL23A RPS16 RPL27A RPS3A EEF2 CD3D RPL18A TPT1 RPL37 RPS13 RPLP2 RPS28 RPS24 HNRNPA1 LEPROTL1 RPS9 RPL36A RPS27

Column: NIHMS1605899-supplement-1.xlsx-ST2a_cSLE_clusters-Unnamed_12
Genes (93): MLLT3 CRLF3 RPL32 LAT RPS29 SATB1 TMIGD2 TRAT1 CAMK4 LTB CCR7 SOX4 STMN3 EVL NOP53 C1orf56 ARRDC3 CD3E GIMAP5 ICOS NUCB2 CD3G BCL11B MYC RPL4 LDLRAP1 CD6 APBB1 ARHGAP45 OCIAD2 RPS13 RPL31 CD5 TNFRSF25 PABPC1 MGAT4A GIMAP7 SELL CD7 TMEM63A RGS10 FCMR AK5 ADTRP IL16 SUSD3 TLE5 ACTN1 RPS27A BEX3 PSIP1 RPS6 PIK3IP1 TRAF3IP3 FHIT EPHX2 FLT3LG OXNAD1 TESPA1 CHI3L2 RCAN3 MAL RETREG1 ITM2A LEPROTL1 LEF1 MARCKSL1 FOXP1 CHMP7 EPHB6 LBH NPM1 IL7R CMPK1 SVIP RPS27 CD40LG GYPC CD3D EIF3E PIM2 RPL34 LDHB DGKA SARAF TCF7 CD27 RPL21 EEF2 SOCS3 TRABD2A RPL7 NOSIP

Column: NIHMS1605899-supplement-1.xlsx-ST2a_cSLE_clusters-Unnamed_14
Genes (98): LITAF CHST12 ITGB2 JAK1 ALOX5AP UBB PRSS23 NKG7 CLIC1 CD300A CD99 MYO1F CD63 CLIC3 PLEK CTSW CCL4 IL2RB SPON2 GZMB RHOC MYL12A RAP1B TBX21 SH2D1B EFHD2 HCST S1PR5 ZFP36 CD247 CST7 PFN1 ARPC5L DOK2 CYRIB FCGR3A ID2 IGFBP7 AKR1C3 KLRF1 C12orf75 GNLY TYROBP CCL3 APOBEC3G RAC2 PTPRCAP CCND3 PPP1CA GZMA HLA-C TTC38 GNG2 SAMD3 CTSD CD7 DBI CMC1 KLRD1 CHST2 PDIA3 PLAC8 PTGDR APMAP CCL5 B2M PYHIN1 SRGN IER2 RUNX3 HLA-A IFITM1 CYBA KLRB1 KLRC1 XCL2 ARL4C FCER1G ADGRG1 C1orf21 HOPX ABHD17A GZMH ZAP70 NCR3 IL2RG GZMM MATK ARPC2 PRF1 TPST2 CFL1 PPP1R18 HLA-B DHRS7 PLAAT4 CTSC FGFBP2

Column: NIHMS1605899-supplement-1.xlsx-ST2a_cSLE_clusters-Unnamed_16
Genes (95): RPL11 RPL38 RPS2 EIF3E CD27 RPL18A IL7R RPS7 RPS10 PIK3IP1 RPL29 RPS3 CD3E RPS20 CD8B RPSA RPLP1 GYPC RPS19 RPS27 CD3D CD7 RPL32 RPL41 RPL36 RPL5 RPL39 LEPROTL1 NUCB2 RPS14 CCR7 RPS18 RPS15 RPS3A RPS5 RPL34 RPL24 RPL30 RPL35 RPL7A NPM1 NELL2 RPL35A RPL4 RPL17 RACK1 RPL19 RPS25 RPL6 RPS28 RPLP2 RPL15 CD8A RPL22 RPL27A RPLP0 NOP53 RPL23A NOSIP RPL13 RPL27 RPS6 RPL9 RPL31 SARAF RPL14 RPS16 RPS23 RPL10A EEF1B2 RPS21 LEF1 RGS10 RPS13 RPL26 RPS8 RPL28 RPL36A RPL12 OXNAD1 RPL21 RPS9 RPS15A RPS4X RPL18 RPL10 LDHB RPS29 RPS12 RPL37 EEF1A1 RPL7 RPL13A RPL37A RPS27A

Column: NIHMS1605899-supplement-1.xlsx-ST2a_cSLE_clusters-Unnamed_18
Genes (99): PFN1 S100A4 LITAF ID2 IL32 DUSP2 SPOCK2 CD52 CD8A CD8B MATK MT-CYB PIK3R1 SAMD3 LTB UBC C12orf75 NFKBIA CMC1 GADD45B SRGN GZMK EML4 HLA-B DUSP1 BTG2 ZFP36 CD2 UBB CCL5 KLRB1 HOPX PPP2R5C PAXX NKG7 CREM BTG1 SRSF2 IL2RG KLRG1 TNFAIP3 RORA FYN TSPYL2 GZMA CD7 IER2 MYO1F PMAIP1 H3-3B CD99 LYAR GYPC CST7 SELENOK B2M IRF1 CD3D DNAJB1 SYNE2 JUNB ARL4C FKBP11 ZNF331 PRKCH HSPA5 MYL12A GNLY RUNX3 JUN IFRD1 GTF3A CYCS EIF1 IL7R TENT5C NR4A2 HLA-C TUBA4A GUK1 GZMM CXCR4 CTSW HCST SRSF7 ZFP36L2 FOS EZR KLRD1 CD3E CD3G STK17A ACAP1 CD27 NCR3 HLA-A CD69 PTPRCAP DDIT4

Column: NIHMS1605899-supplement-1.xlsx-ST2a_cSLE_clusters-Unnamed_20
Genes (99): NOP53 RPL31 RPL27 RPS3A RPL11 RPL26 RPL15 RPL23A RPL21 RPL39 RPL41 MT-ND2 RPS25 MT-ND4 RPLP1 RPS4X MT-ND5 RPS16 CD3D RACK1 NACA RPL22 RPS29 RPL34 RPS15 RPLP2 RPL37A RPL36 RPL10A RPL18 RPL10 LTB RPL24 CD3E C12orf57 RPL23 EEF1A1 RPS13 RPS19 RPS7 RPL18A IL7R RPL37 SARAF RPL14 RPS23 RPS20 RPL7A EIF3E UBA52 RPL38 TPT1 RPS8 RPL28 RPL32 RPS11 RPS27A MT-ND1 RPL4 CD69 RPL12 RPS21 JUNB RPL13 RPS12 TCF7 MT-ND3 RPS28 RPL13A RPS18 RPS10 RPSA TOMM7 RPS14 NPM1 RPL35 RPL30 EEF1B2 RPS6 RPL9 RPS3 LDHB RPS15A RPL27A RPS5 MT-CO3 NOSIP RPL6 RPL7 RPL35A RPS27 RPS24 RPL5 MT-CYB RPLP0 MT-ATP6 RPL19 RPS2 RPL29

Column: NIHMS1605899-supplement-1.xlsx-ST2a_cSLE_clusters-Unnamed_22
Genes (96): LDHB CCR7 ADAR HELZ2 MX1 CD27 SARAF GIMAP4 IFI44 DGKA PPM1K MT2A TRAF3IP3 UBE2L6 OCIAD2 EIF4A2 OXNAD1 TNFSF10 MX2 ITM2A FLT3LG EPSTI1 LY6E TNFAIP8 CMPK2 MAL BCL2 ISG15 LTB IFIT3 MYL12A IFI44L PARP9 PIM1 PLSCR1 BIRC3 TXNIP GPR155 IFITM1 HERC6 USP18 GIMAP7 SUSD3 PIM2 SELL RCAN3 SAMD9 IFI16 IRF7 CD3G GIMAP1 IFIT1 LEPROTL1 CD3D FHIT TMEM123 SHFL SOD1 ISG20 CAMK4 PIK3IP1 PARP10 EIF2AK2 IFI6 IL32 EVL TCF7 HBA2 NT5C3A MYC IFI27 TRAT1 IL7R NOSIP HERC5 TAP1 TESPA1 GIMAP5 OAS1 CD3E SP110 ADTRP HBB RSAD2 DDX60 STAT1 SP100 XAF1 TRIM22 CD2 GBP1 LEF1 LGALS3BP RPL36 RPS26 SPATS2L

Column: NIHMS1605899-supplement-1.xlsx-ST2a_cSLE_clusters-Unnamed_24
Genes (94): RPS27 RPS5 LAPTM5 HLA-DQA1 CYB561A3 TSC22D3 BLNK SMIM14 BANK1 CD52 FCRL5 TMEM156 SNX2 RPL41 RPS20 MEF2C HLA-DMB CXXC5 PNOC HLA-DOB HLA-DRB1 EEF2 ARHGAP24 ACP5 RPLP1 ORAI2 SPIB IGLL5 HLA-DRB5 HLA-DQB1 VPREB3 PTMA POU2AF1 RALGPS2 RPL27A CLIC1 SEL1L3 CHCHD10 PDLIM1 MS4A1 FCRLA CD22 RNASET2 IRF8 TPD52 OAZ1 UBC RPL18A ISG20 SNX3 RPS23 RPL8 CD82 ARPC3 RPS11 CYBA FAU LSP1 CD74 EZR ODC1 CD79B CD19 LY86 HLA-DPA1 JCHAIN PLAC8 RPL13A NFKBID SCIMP IFT57 PPP1R14A ADAM28 FCRL2 TNFRSF13B RPS29 GPR183 CD79A HLA-DRA HLA-DPB1 CD37 HLA-DMA BLK HERPUD1 RPL23A RPL12 P2RX5 FCMR SMARCB1 ISCU PTPRCAP RPS8 LTB PPP1R15A

Column: NIHMS1605899-supplement-1.xlsx-ST2a_cSLE_clusters-Unnamed_26
Genes (98): LRRC25 RNASET2 CFD PILRA ARPC2 ASAH1 RHOG DRAP1 BID FTL ELOB FTH1 CSTB TIMP1 FKBP1A C1orf162 CORO1A CLIC1 ARPC3 S100A11 ARPC1B HLA-DPB1 CALHM6 TSPO COTL1 AIF1 CSTA MS4A7 TYMP SPI1 CTSS YBX1 TMSB10 PFN1 FCGR3A CALM2 CEBPB ATP5F1E FCER1G COX6B1 BRI3 SLC7A7 CD74 FCN1 HCK S100A4 HES4 LST1 LYN HLA-DPA1 NPC2 CFL1 ARPC5 S100A6 PYCARD CD68 B2M CYBA ABI3 TNFRSF1B ACTB TMSB4X RHOC VASP VSIR TYROBP HSBP1 TKT TPI1 OAZ1 HLA-DRA STXBP2 SERF2 SAT1 ANXA5 H3-3A PRELID1 SRGN MYL6 RHOA LGALS1 IFITM3 ALDOA EMP3 CARD16 GMFG DUSP1 RPS19 ANXA2 PSAP CLEC7A CASP1 LY6E HLA-DRB1 CST3 SH3BGRL3 LILRB2 SERPINA1

Column: NIHMS1605899-supplement-1.xlsx-ST2a_cSLE_clusters-Unnamed_28
Genes (96): RPLP2 RPL37 RPS29 RPS6 RPS2 FAU MAL CD3E RPS3A RPL17 RPL35A RPL38 EEF1B2 HBB RPL7 HBA1 RPL36A NOP53 RPS27A RPL26 RPS19 RPL5 RPS5 RPL27 RPL32 RPL41 CD69 NOSIP RPS4X LTB RPS25 CD3D RPS8 RPL10 RPL29 RPL22 RPL24 RPL19 RPS10 RPL34 NACA RPSA EIF3E SARAF RPS15A RPS13 RPS16 RPL27A LEPROTL1 RPL4 LDHB RPL12 RPL30 RPS21 PIM1 PIK3IP1 RPL9 TOMM7 RPL31 RPL23 RPS23 RPS20 SOCS3 RPS15 RPL14 RPS14 RPL13A RPL18A RPL11 RPS7 NPM1 RPL21 RPL35 RPL37A RPS12 TXNIP RPS3 RPLP1 HBA2 RPL13 RPLP0 RPL36 IL7R RPS27 RPS28 TPT1 EEF1A1 RPS24 RPL23A RPL6 RPS18 RPL28 RPL10A RPL39 RPL7A RPL18

Column: NIHMS1605899-supplement-1.xlsx-ST2a_cSLE_clusters-Unnamed_30
Genes (98): S100A12 PPBP JUND PGRMC1 PF4 TYMP RSU1 LIMS1 PKM ATP5MJ GP9 TALDO1 AP1S2 CD36 CALM3 FCER1G SPARC TYROBP S100A6 SOD2 GNG11 S100A11 TMSB4X UQCRH MYL6 OAZ1 BEX3 GSTO1 YWHAH CST3 AIF1 RUFY1 MPP1 CSTA TUBB1 TAGLN2 FTH1 SH3BGRL3 CTSS S100A8 FTL ITM2B FERMT3 SRGN MT-ND1 ASAH1 GPX1 TREML1 RGS18 H3-3A MPIG6B OST4 NRGN AP2S1 LST1 LYZ NCOA4 MT-ATP6 LGALS1 VIM MNDA STXBP2 MTPN MYL9 SERF2 CAVIN2 COTL1 CAPZA2 TLN1 MAP3K7CL PTCRA H2BC12 TPM4 VCAN RAC1 MMD TIMP1 FKBP1A FCN1 ARPC5 CCL5 VCL RGS10 F13A1 GAPDH LAMTOR1 CTSA ARPC1B GPX4 CMTM5 SAT1 ITGA2B CLU H2AC6 ACRBP ACTB PSAP SNCA

Column: NIHMS1605899-supplement-1.xlsx-ST2a_cSLE_clusters-Unnamed_32
Genes (100): PPIA OAZ1 HLA-DPA1 LGALS2 AIF1 MT-CO3 CEBPD SLC25A5 TUBA1B JAML GRN CST3 SH3BGRL3 RPS11 MACROH2A1 HLA-DQB1 RPL15 HLA-DQA1 RPS15 TMSB10 EIF1 RPS24 TPI1 RPS2 H3-3B RPL35 S100A10 YBX1 FCGRT PTMA ARPC1B PABPC1 ANXA5 LSP1 ATP5F1E RAC1 GAPDH PFN1 CLIC1 FKBP1A FCER1G MYL6 CFL1 ANXA2 LGALS1 C1orf162 TMSB4X FCER1A HLA-DPB1 H3-3A CPVL LYZ SLC25A6 CALM2 COX4I1 MT-ND4 CTSH S100A4 VIM SRGN MT-CYB SERF2 CD74 CSTB GSTP1 TSPO ATP5MC2 KLF4 RPL26 RNF130 CYBA AP1S2 LST1 LY86 HLA-DMB ACTG1 GPX1 SPI1 HLA-DRA AP2S1 COTL1 ATP5MG ARPC3 HLA-DRB1 PRELID1 BTF3 EIF4A1 HLA-DMA ITGB2 ARPC2 S100A11 ACTB ZFP36 ANXA1 RPS9 S100A6 CORO1A FTH1 MT-CO1 RPL8

Column: NIHMS1605899-supplement-1.xlsx-ST2a_cSLE_clusters-Unnamed_34
Genes (100): ZBP1 SERP1 CYBA OSTC MT-CYB CD38 SSR2 TRAM1 TAPBP TENT5C SDF2L1 RPN1 ISG20 PLPP5 MZB1 PSME2 SEC11C EAF2 LMAN1 CD79A PIM2 OST4 SEC61B CD27 JCHAIN PEBP1 CALR PDIA3 SSR3 TPD52 MT-ND4 MANF CUTA ITGB7 ITM2C CD59 SEC61A1 EDF1 SERF2 CRELD2 ATP5F1A RPL36AL MT-CO3 UQCRQ FKBP2 SSR1 KDELR2 SELENOS MYDGF NDUFA13 IGLL5 TMED10 SPCS2 RABAC1 B2M TMED9 HLA-A LMAN2 RPN2 COX7A2 HSP90B1 HERPUD1 MLEC MTDH POU2AF1 NDUFA1 HSPA5 PDIA6 SPCS3 HLA-C TMEM59 DDOST FKBP11 TMBIM6 DERL3 PRDX4 PPIB MT-ND1 HM13 MT-CO1 COX5A SEC61G P4HB ERLEC1 SPCS1 SLAMF7 HLA-B SUB1 UBE2J1 SEL1L3 COPE ERP29 SSR4 CLIC1 DNAJB11 DAD1 TNFRSF17 VOPP1 TXNDC11 PDIA4

Column: NIHMS1605899-supplement-1.xlsx-ST2a_cSLE_clusters-Unnamed_36
Genes (100): CYB561A3 CAPG PLD4 TXN CNPY3 CTSB PPIB TAGLN2 C12orf75 HLA-DMA LRRC26 ERP29 RPLP0 SPIB SNX3 SRP14 UNC93B1 CYBA GRN LILRA4 CST3 LSP1 MAPKAPK2 HLA-DRA HLA-DRB1 CTSC FTH1 IRF8 SUB1 FCER1G PARK7 DNASE1L3 TSPAN13 CALM2 NPC2 IL3RA GZMB FKBP2 UCP2 MYL6 PPP1R14B HLA-DPA1 SEC61G SSR4 PTPRE DERL3 TPM2 JCHAIN ATP5F1E OAZ1 CD68 IRF7 PLAC8 SMPD3 SERF2 H3-3B PAXX SEC61B RPS28 OST4 GPX1 TGFBI RNASET2 ARPC1B GPR183 ALOX5AP SPCS1 SELENOS PLP2 COMMD6 MZB1 PPIA TUBA1B APP NIBAN3 HIGD1A RNASE6 VAMP8 JAML SERPINF1 PSAP CHCHD2 BCL11A LILRB4 CLIC3 ITM2C STMN1 HSP90B1 UGCG HLA-DPB1 SCT UBE2J1 PTCRA MPEG1 MYL12A CD74 HERPUD1 CCDC50 TRAF4 HINT1

Column: NIHMS1605899-supplement-1.xlsx-ST2a_cSLE_clusters-Unnamed_38
Genes (99): GMFG COX6B1 SNRPD1 SNRPB CD99 CLIC1 HNRNPA2B1 CORO1A UQCR10 HSP90AA1 SUB1 RAN PSMB9 DYNLL1 ARPC3 HLA-A CNN2 CFL1 PSMA4 PSME2 HLA-B ACTG1 ATP5IF1 H3-3A H2AZ1 IL32 CALM3 HMGN2 COXFA4 CHCHD2 ATP5MC3 H2AZ2 ENO1 MYL6 ATP5MG TRAPPC1 COX6C PCLAF UCP2 COX6A1 ACTB PPIA RAC2 CD3D PPP1CA POMP PARK7 ATP5MF GAPDH UBB SLC25A5 ATP5MC2 SNRPG ARHGDIB MT2A ARPC2 LDHB SERF2 ATP5F1C COX7A2 TMA7 LIMD2 TMSB10 MYL12A PFN1 COX8A MT-CO1 MYL12B SRP14 B2M CAPZB PSMB8 CD52 HNRNPC PTPRCAP HNRNPA1 MT-CO3 SUMO2 STMN1 PSME1 ARPC1B ARPC5 ATP5F1E TAP1 COX5A NDUFA1 TUBB HMGB2 UBL5 HINT1 HMGB1 COTL1 SNRPD2 HLA-C GZMA SH3BGRL3 ATP5F1B TMSB4X HNRNPK

Column: NIHMS1605899-supplement-1.xlsx-ST2b_cSLE_Mono-Unnamed_1
Genes (99): MT2A IFITM2 S100A9 RNASE2 VAMP5 CTSD IFI27 UBE2L6 PLBD1 USP18 PSMB9 SPTLC2 TCN2 GCA LAP3 IFI44L IFI35 RPL28 TNFSF13B TYMP PLSCR1 IFIT2 PARP14 SAMD9 IGLL5 CMPK2 JCHAIN RSAD2 IFI44 EPSTI1 HERC5 SERPING1 IFIT3 SIGLEC1 TNFSF10 GRN VCAN B2M SAMD9L IFI27L2 PLAC8 LGALS3BP FCGR1A GIMAP4 S100A6 NKG7 S100A12 PSME2 CHMP5 APOBEC3A IFITM1 MGST1 CLEC4E MX2 MYL12A NCF1 CES1 CAPG RETN PARP9 LGALS1 MT1X SELL H2AJ LY6E SCO2 NMI GBP1 STAT1 MX1 ISG15 NEXN BST2 MNDA S100A8 IRF7 XAF1 IFIT1 CD163 TRIM22 IFI6 IFI16 IFITM3 OASL CLU FCN1 ANXA1 RNASE1 OAS3 EIF2AK2 CD14 RNF213 OAS2 RNASE6 NT5C3A FKBP5 HMGB2 ISG20 IL1R2

Column: NIHMS1605899-supplement-1.xlsx-ST2b_cSLE_Mono-Unnamed_5
Genes (87): G0S2 IRS2 ZFP36L1 MT-CO3 PROK2 QPCT IL1B TMEM170B CXCL8 VCAN CYP1B1 MXD1 CCL3 CD83 EGR1 CXCL1 EREG PNRC1 FOSL2 JUND ALOX5AP S100A12 NLRP3 RNF19B PFKFB3 SLC2A3 STEAP4 RFLNB ATP2B1 CCL4 SGK1 TREM1 CMTM2 VNN2 IL1A COXFA4L3 CTDSPL TNFAIP3 PLAUR PADI2 ICAM1 RGCC TNF PLEK S100A8 IL1RN EAF1 NAMPT CCL3L3 PTCH2 PPP1R15B PTGS2 ALDH1A1 S100A9 CXCL3 ANKRD28 CXCL2 BCL2A1 OTUD1 AQP9 TRIB1 IVNS1ABP SOD2 BCL6 CCL3L1 BASP1 HIF1A PDE4B TMEM107 SORL1 PTPRE CD93 FCAR RPH3A ACSL1 RBP7 EHD1 MCEMP1 SERPINB2 CCL20 NFKBIA NFKBIZ IER3 FOSB TNFAIP6 ARL5B FOLR3

Column: NIHMS1605899-supplement-1.xlsx-ST2b_cSLE_Mono-Unnamed_9
Genes (96): CTSD NUP214 SH3TC2 RETN SLC40A1 LYZ NFE2 MGST1 PADI4 LTA4H ALDH1A1 CES1 HNRNPU EMB BST1 MT-CYB MT-ND4L FOLR3 LRRK2 MT-ATP6 RSRP1 RAB27A RAE1 TPT1 RFLNB GPX1 GCHFR MT-ND1 VSTM1 S100A9 MEGF9 ZBED11 HP ARHGAP24 ENTPD1 RPS3A GCA TOMM7 LTB4R KCNE1 VCAN ABHD5 MRPL33 MT-CO3 CARS2 MT-ND5 TALDO1 QPCT MCEMP1 SELL PLP2 VMP1 CRISPLD2 MT-ND3 CLEC4D HSPA1B SERPINB1 OGT HMGB2 ITGAM CMTM2 IRS2 MSRB1 WLS ASGR1 S100A8 PGD S100A12 F5 MT-CO1 CSTA NAIP RBP7 CDA TMEM91 STEAP4 SERPINB10 VNN1 PADI2 GAPDH PLBD1 UBR4 TSPO MT-CO2 ATP5MJ VNN2 METTL9 NRG1 RPLP1 ALOX5AP MT-ND4 CATSPER1 CD36 CSF3R LUC7L3 RPS24

Column: NIHMS1605899-supplement-1.xlsx-ST2b_cSLE_Mono-Unnamed_13
Genes (100): RHOA CD52 CORO1A PSAP IFITM1 MS4A6A DOK2 ISG15 VAMP5 AIF1 TYROBP ITM2B CCL3 CFD SH3BGRL3 CAMK1 TYMP CD74 COTL1 IFI6 HLA-DRA TMSB10 JUNB YBX1 MT2A SPI1 GIMAP4 PFN1 HLA-DMA TNFSF10 PLAC8 EPSTI1 FGL2 ABI3 FTH1 C1orf162 B2M ACTB GADD45B UCP2 IFI44L IFI35 LAP3 TUBA1B HLA-DRB5 IFITM2 HLA-A CALM2 FKBP1A ISG20 HLA-DPB1 PSMA4 EMP3 IFITM3 IRF7 APOBEC3B CD68 TIMP1 PSMB9 CALHM6 APOBEC3A LGALS2 SAT1 CST3 NPC2 WARS1 MARCKS LY6E RNASET2 FCER1G RPS19 IFIT3 PRELID1 GBP1 HLA-DRB1 PSME1 HLA-DPA1 HLA-DMB LST1 VAMP8 NFKBIA HLA-DQB1 LIPA S100A11 CEBPB CD63 HLA-DQA1 LGALS3BP TXNIP SERPINA1 LGALS9 UBE2L6 SERPING1 FTL ZFP36 CYBA HLA-B TMSB4X HLA-C PSME2

Column: NIHMS1605899-supplement-1.xlsx-ST2b_cSLE_Mono-Unnamed_17
Genes (95): FCGRT CSTA CD4 A1BG FOLR2 ALDH1A1 CD1D NRG1 RNASE6 RPL36A ZFP36L2 UQCC5 TGFBI CD302 FCN1 TMEM176A LRP1 JAML TSPAN4 MS4A6A TPPP3 JUNB KLF10 GPX1 SMARCD3 EIF3M CMTM3 HLA-DMB JUN YBX3 WDR74 NDUFB1 CNIH1 SYNGR1 IL13RA1 PID1 YPEL3 CRIP1 CD9 HLA-DRB1 CCL3 CTSH CLEC4E HLA-DMA LGALS2 CD14 CCL3L3 PTCH2 PPT1 CPVL ITM2B CTSS LY86 TRMT1 TMEM176B TAGLN2 EVI2A RGS2 EGR1 POLR2L CD99 TM6SF1 COQ7 ENTPD1 HNMT CD74 CSF3R CACNA2D3 ALDH2 LYZ FOS TREM1 PET100 HLA-DRA RASA4 GSTP1 CRTAP CH25H PLA2G7 CYP27A1 EIF4EBP1 EIF3E TXNIP KLHDC8B RPS27 NPM1 BNIP3L AP1S2 HLA-DQB1 HEXB CATSPER1 HSD17B11 CLEC4A AOAH RPL34

Column: NIHMS1605899-supplement-1.xlsx-ST2b_cSLE_Mono-Unnamed_21
Genes (100): RPL18A RPLP0 RPS23 RPS2 MT-CO1 SLC25A6 RPS5 RPS11 LMNA RPL18 CCNI RPS16 GSTP1 VIM RPL22 RPL4 MT-CYB RACK1 RPS14 RPL10 RPL35A RPL13A RPL10A HLA-DRB1 EEF1B2 PCBP2 HNRNPA1 PTPRE RPL39 RPLP1 ID2 RPS7 RPL34 CPVL RPL27 RPSA SGK1 PABPC1 YBX3 RPL12 EIF3L NR4A2 RPS28 MT-ND3 TPT1 RPS3 IL1B BTF3 RPL29 HLA-DPB1 ARL4C HLA-DMA RPL6 RPL13 RPL23 HLA-DQB1 EIF4B MYADM EIF1 RPL8 RPS8 RPS18 HLA-DRA CD44 RPS13 RPLP2 AP1S2 RPS27A RPL23A GPR183 RPS27 RPS3A RPL3 FOSB EEF2 RPL19 CDKN1A GPX1 RPL5 IER3 EIF3E RPS6 CD74 RPL15 MT-CO3 RPS15A CEBPD RPS4X NPM1 RPL21 RPL26 RPS24 LGALS2 RPL7 KLF4 LYZ RPL9 EEF1A1 RPL32 RPL7A

Column: NIHMS1605899-supplement-1.xlsx-ST2b_cSLE_Mono-Unnamed_25
Genes (96): IL1B ATP2B1 HBEGF IFI44L NR4A2 PHLDA2 MT-ND3 GPCPD1 F13A1 ZBTB43 PIM3 EREG FCAR SGK1 DUSP6 OTUD1 THBD GPR183 CTNNB1 PARP14 JARID2 ARL4C CEBPD AHNAK RASGEF1B JUND MT-ND2 IVNS1ABP TIPARP FOSL2 KLF6 NLRP3 RGCC TPT1 VIM PTPRE LDLR SPAG9 PURB GABARAPL1 OLR1 BHLHE40 ANKRD28 THBS1 PHLDA1 CDKN1A MT-ND4 IRF2BP2 MT-CYB LRRFIP1 SOCS3 MIDN VCAN FOSB IDS RAB11FIP1 JMJD1C EMP1 SLC2A3 NR4A3 MT-ATP6 MT-CO2 OSM SIGLEC1 LYZ LMNA HIF1A ADAM17 NAMPT MT-CO3 KDM6B EAF1 SLC43A2 ID1 SLC25A37 SKIL PIM1 NFIL3 MAFB AHR CD44 VEGFA IER3 SAMSN1 TNFAIP3 ID2 NFE2L2 PPIF MEF2D ATF3 FOXO3 MYADM MXD1 MAP3K2 MCL1 MT-ND1

Column: NIHMS1605899-supplement-1.xlsx-ST2b_cSLE_Mono-Unnamed_29
Genes (98): TIMP1 HMOX1 RPS19 UNC119 SPN BID HLA-C FTL RHOG NAAA MYO1G RAP1B SOD1 PTGES3 AIF1 SERPINA1 TNFRSF1B RPL41 LIMD2 RHOC CKB ADA PPP1CA ARPC1B NACA PILRA HLA-E CTSC DRAP1 UBC TMSB4X MAPKAPK3 RPS27 STXBP2 CFL1 ARHGDIB OAZ1 JUNB TUBA1B LYN IFITM2 TCF7L2 CDKN1C SAT1 CALHM6 MYL6 YBX1 CD79B TPM3 ABI3 HLA-DPA1 EMP3 COTL1 PTPN6 FCER1G SIGLEC10 HSPA8 B2M CD68 NAP1L1 FTH1 FCGR3A PPDPF LRRC25 ARPC3 HLA-B ACTB LTB PFN1 SLC25A6 POU2F2 HES4 CSTB RNASET2 ARPC2 MS4A7 CORO1A LST1 HCK CD37 RAC2 CFD PSAP CIRBP RGS19 SPI1 RPS29 CD52 CSF1R EVL CAPZB S100A11 VASP FKBP1A LILRB2 BIN2 LSP1 RPL8

Column: NIHMS1605899-supplement-1.xlsx-ST2c_cSLE_pDC-Unnamed_1
Genes (87): MCUB GGA3 IGFBP3 TBK1 STAMBPL1 RNASEK BRICD5 CA8 ZFYVE16 HDDC3 CRTC2 STOML1 CYP20A1 POMGNT2 SLC41A2 LMTK3 SH3RF3 P2RX7 P2RX1 RAVER2 GZMB AMFR DLX4 RBBP5 CACNB3 UBE2R2 MS4A6A IPCEF1 LRRC37A3 BBS1 ZNF282 AGPAT1 YPEL3 DERL3 ZNF839 TMEM175 PRRC2A TMEM132B LAD1 TMC4 GOLGA8Q ASXL1 CRIP1 CFAP251 ZNF852 NCF4 CBX6 PLA2G15 NRG1 MIS18A CD1D ZER1 CACNA2D4 GRK6 RITA1 ZNF785 RPRD2 SULT1A3 MPND RNF169 STPG1 STK3 DCAKD USP9Y TMEM260 ZNF549 MCM9 GLB1L TTC39A PPP1R14B IGF1R GTF3C2 ZNF117 CCDC61 ENOSF1 SLC38A7 ZNF287 HLTF F12 POLR3E RAPGEF1 C16orf54 QNG1 TMEM230 DACT1 ELK1 GPD1L

Column: NIHMS1605899-supplement-1.xlsx-ST2c_cSLE_pDC-Unnamed_5
Genes (99): IFI44L DUSP1 SP110 LY6E ISG15 DUSP2 B2M HNRNPA2B1 PLAC8 COX5A XAF1 ID2 STAT1 ZFP36 ARPC2 ACTB TNFSF13B IL2RG IFITM3 H1-2 PSME2 LGMN HSPA8 BST2 EIF2AK2 GPR183 HBB PSMB2 SAMD9L PSMB9 MAP3K8 SAT1 PPP1R15A NMI PSME1 SRP14 MYL12B UBC TMSB4X JUNB PMAIP1 PSMA4 S100A6 CYCS HLA-C IRF7 UBB PLSCR1 ISG20 SRGN ZNF331 NAPA FOS IER2 TYMP TAP1 HLA-B SPINT2 USP18 CXCR4 EPSTI1 IFI44 SUB1 CTSB MYL12A CD38 IFI16 IRF8 HSP90AB1 S100A8 H3-3B SOX4 IFI27 HLA-A LAP3 HLA-DQB1 PIM3 MCL1 LGALS9 CD74 SPATS2L MX2 OAS1 NT5C3A PSMB8 TRIM22 NFKBIA CD164 IFI35 PTMA RGS1 HLA-DRA UBE2L6 IFI6 CD83 KLF10 IFITM2 HESX1 MX1

Column: NIHMS1605899-supplement-1.xlsx-ST2c_cSLE_pDC-Unnamed_9
Genes (95): SPI1 SAT2 SMCHD1 PFDN1 RSRC2 PTPN4 NSA2 MT-CO1 MSN LNPEP DMAC2L LTA4H ZSCAN18 MCRS1 CTSH NOP53 PTEN SLC12A9 MT-CO3 EML4 ZNRF2 MT-ND5 MT-ND4L GSPT2 MT-ND4 LRRFIP1 CLEC4A DOCK10 CD7 RALGAPA1 CST7 EIF3K ADISSP GYPC CYC1 PSEN1 ARL4C CD86 SSBP4 MAN1A2 ZNF141 ANXA1 UAP1 RHOC COTL1 RPS21 GSTK1 ARHGEF2 MT-CYB NFIC S100A10 CD2 TAMALIN GZMM TRRAP CXCR2 MT-ATP6 G3BP2 PNISR MED12L MT-ND1 TSPAN32 EGFL8 LAIR2 TSC22D3 MRPL33 LAT2 ITM2A EVL EIF5B REL LAMTOR4 SPOCK2 FGFBP2 TXNIP TRIR MT-ND3 HERC1 SUSD6 RPS11 NAP1L1 RAB31 ZC3HAV1 MT-CO2 LTK IL32 MT-ND2 CCDC12 GALNT10 RPL38 XRRA1 CDC40 CLEC10A MYEF2 TMC6

Column: NIHMS1605899-supplement-1.xlsx-ST2c_cSLE_pDC-Unnamed_13
Genes (95): LIMS1 NRGN H2BC11 SLC40A1 RGS18 CEP95 YPEL5 ACTN1 ITGB1 SNX16 ARID2 MLH3 CLDN5 LAMTOR1 SH3BGRL3 SMOX MYLK ESAM CD151 TOB2 TMEM40 ACRBP WNK1 AKAP19 CTSA MT-ATP6 SPARC IRF4 TPM1 YWHAH ALOX12 H2BC12 MPIG6B MYL9 AP2M1 ASB8 GP9 TUBB1 HMGB1 TREML1 VCL GRAP2 CAVIN2 CCL5 OST4 RGS10 SELENOS KTN1 CYBB H2AC6 CD9 H2BC21 ITGA2B MYL12A OAZ1 CLU TUBA4A GNAZ MTURN RAP1B TIMP1 MYL6 PF4 TSC22D1 ILK GNG11 PDLIM1 MMD FTH1 BTN3A1 MANBAL MT-CO3 MT-ND1 PTGS1 NCOA4 ASAH1 LCN2 PPDPF PRKAR2B RSU1 FLNA LDLRAP1 PIP4K2A CTTN F13A1 PPBP CD99 PGRMC1 CA2 SH3BGRL2 MAP3K7CL CMTM5 CALM3 GMPR TMSB4X

Column: NIHMS1605899-supplement-1.xlsx-ST2d_cSLE_cDC-Unnamed_1
Genes (100): RPL36 RPL30 RPS11 RPL18A COX7C ACTG1 BTF3 RPS27 RPL8 EIF3L RPS24 SLC25A5 RPL10 RPL35A RPL38 UBA52 RPL7A RPS25 RPS6 RPL7 RPL4 RPL34 RPL22 RPL6 HLA-DRB1 RPL32 HLA-DPB1 RPL13A RACK1 SLC25A6 RPS9 HLA-DPA1 RPL37 RPS13 RPS8 CST3 MT-CO1 RPL21 RPL31 RPS23 RPL3 FAU RPS20 RPL29 RPLP1 RPL28 RPS3 HLA-DQB1 RPL14 RPL10A RPS28 RPS2 RPL37A RPL18 RPL27 RPL27A RPS14 RPLP2 RPL15 RPL24 NACA RPS4X RPL41 RPS7 RPS16 RPS3A EEF2 RPL11 RPS18 RPL39 EEF1B2 RPS29 RPL26 SNX3 HINT1 RPL35 RPS21 RPSA RPL19 RPS12 RPS15A CD74 RPS15 GYPC TMSB4X RPS19 RPS10 EEF1A1 RPS27A RPS5 RPL9 RPLP0 HLA-DRA RPL23A PABPC1 RPL23 RPL13 RPL5 NAP1L1 HLA-DQA1

Column: NIHMS1605899-supplement-1.xlsx-ST2d_cSLE_cDC-Unnamed_5
Genes (97): ITGAM MCEMP1 PSAP ID2 CTSD CYBB BST1 MS4A6A VCAN DOK3 LAMP1 FCN1 BRI3 JUND TMEM170B MARCO UPP1 SLC7A7 NRG1 ATF3 TMEM176B KCNE1 APOL6 CTSS IRS2 S100A8 NFIL3 CDA RAB3D NFKBIA BLVRA THBS1 LILRA5 HPSE TMEM176A BNIP3L NINJ1 FTL SLC11A1 F13A1 CAVIN3 PTGER2 TREM1 CD68 HBEGF CXXC5 CKAP4 MT2A MGST1 DUSP6 PHLDA1 APLP2 IER3 LYZ ASGR1 FPR1 RNASE2 CD36 HNMT TSPO ZEB2 UBXN11 TNNT1 KCNE3 CLEC4E OSM GABARAPL1 S100A9 DPYD EMP1 SAMSN1 CFD SCPEP1 CEBPB AGTRAP S100A12 RXRA ID1 CD14 PGD MTMR11 CLIP4 EREG TNFRSF1B LMNA OLR1 C5AR1 RNASE1 DNASE2 CD163 FCGR1A MAFB YBX3 GNS SERPINA1 CSTA ZSWIM6

Column: NIHMS1605899-supplement-1.xlsx-ST2d_cSLE_cDC-Unnamed_9
Genes (99): SP110 OTOF IRF7 ISG20 RNF213 XAF1 CARD16 OASL IFIT5 TREX1 RABGAP1L LY6E C1QB IFITM1 PLSCR1 STAT1 IFI27 IFI6 STAT2 HELZ2 TRIM22 ZBP1 AXL IFI16 C3orf38 DDX60 USP18 HERC6 IFIT1 TYMP PLAC8 PHF11 MX1 TNFSF10 SSB GBP1 CMPK2 SPATS2L EIF2AK2 NMI NT5C3A PARP14 LGALS3BP OAS2 SLFN5 HBA1 MX2 CUL1 ADAR HERC5 IFITM2 UBE2L6 PML IFIT2 LGALS9 PPM1K SERPING1 B2M IRF2 SCO2 JUP LAP3 RSAD2 SAMD9L DDX60L DRAP1 ARHGEF3 CHMP5 ISG15 PSMA4 SP100 GAPT OAS3 TAP1 IFITM3 HBB IFIH1 APOBEC3A IFI35 OAS1 IFI44 PARP9 EPSTI1 DHX58 PSMB9 SIGLEC1 IFI44L MNDA SAMD9 GMPR TXNIP IFIT3 HSH2D PSME2 NAPA BST2 CIMAP1B UNC93B1 MT2A

Column: NIHMS1605899-supplement-1.xlsx-ST2d_cSLE_cDC-Unnamed_13
Genes (99): RPS14 RPS16 FTH1 FXYD5 TREM1 FCGR2B FCER1A RPL10 RPL34 RNF130 GPBAR1 JUNB HEXB YBX3 CNPY3 BTF3 RPL6 NRGN RPL5 EEF1A1 GAPDH RPS8 RPS27A IFT20 OGFRL1 EIF3L RPL4 CPVL MTMR11 FCN1 IER3 RPL3 CES1 CEBPD RPL7A TKT CDKN1A RPL18 ARRB2 PLBD1 TYROBP TSPO RPS3A RPL10A HBEGF H4C3 RPS5 SLC25A6 PID1 RPS13 LGALS3 S100A6 LTA4H STXBP2 RPS15A S100A9 RPL7 RPSA YPEL3 NOP53 PLAUR RPL26 CSTA PNPLA2 NUP214 EEF2 CEBPB RPS4X RPL9 CFD CTSZ RPS3 CFP RPLP1 RPL8 ATP2B1 S100A4 RPL15 CD44 EEF1B2 LMNA SOCS3 RPS2 RPS6 CD63 SEC11A RPS7 ANKRD28 EIF1 KIF22 RPL13 CLEC10A ID2 RACK1 RPL21 RPL11 VCAN RPLP0 RPL13A
